Paper: PMC5609993
Source: Rummagene, which extracts columns of genes from supplementary tables. Genes are given as human symbols even where the study used another organism, and not in the table's order.

Column: oncotarget-08-64180.nxml--Candidate_gene
Caption: applied a two-stage approach to investigate association of the SNPs from Okada et al. (20**1**)  The single-nucleotide polymorphisms (SNPs) analyzed in this studyJPTB3GNT2CSF2CD83NFKBIEARID5BPDE2A-ARAP1PLD4PTPN2IL23RERAP1SLC17A2HLA-B
Genes (11): ARID5B, B3GNT2, CD83, CSF2, ERAP1, HLA-B, IL23R, NFKBIE, PLD4, PTPN2, SLC17A2
